Paper: PMC10563512
Gene lists read by software from the paper's tables and supplementary files (Rummagene). Names were converted to human gene symbols, whatever the organism studied; row order is not kept.

Column: DataSheet1.docx-1-Target
Caption: Click here for additional data file
Genes (65): ABCB1, ACE, ADRA2A, ADRB2, ADRB3, AKR1B1, AKT1, AKT2, ALDH2, AR, CASP3, CXCR2, CYP2D6, DGAT1, DHFR, DPP4, DRD1, DRD2, DRD3, EGFR, F2, F3, F7, F9, FGF2, FKBP5, GBA2, HSD11B1, HSD11B2, HTR2B, HTR2C, IGF1R, IGFBP3, IL2, INSR, ITGB3, JAK2, JUN, LGALS3, LIPC, MAPK14, MME, MMP2, MTOR, NR3C1, P2RY12, PIK3CA, PIK3CG, PIN1, PPARG, PPP2CA, PRKCD, PSEN1, PSEN2, PTGS2, PTPN1, PTPN22, REN, RPS6KA1, SIRT2, SLC5A1, SLC5A2, SRC, UGCG, XIAP

Column: DataSheet1.docx-1-Target_1
Caption: Click here for additional data file
Genes (52): ABCB11, ACE, ADAM17, ADRA2A, ADRB2, AGTR1, AKR1B1, AR, CASP3, CXCR2, CYP2D6, DRD1, EGFR, F7, FGF2, GBA2, HMGCR, HSD11B2, HTR2B, HTR2C, IDE, IGF1R, IL2, ITGB3, LGALS3, MAP2K1, MAPK14, MAPK8, MME, MMP1, MMP2, MTOR, NR3C1, P2RY12, PFKFB3, PIK3CA, PIK3CG, PPARG, PSEN1, PSEN2, PTPN1, PTPN22, REN, SIRT2, SLC2A1, SLC5A1, SLC5A2, SLC6A2, SRC, TRPV4, UGCG, XIAP

Column: DataSheet1.docx-1-Target_2
Caption: Click here for additional data file
Genes (59): ACE, ADAM17, ADRA2A, ADRB3, AGTR1, AKR1B1, ALDH2, ALOX5, AR, AXL, CASP3, CXCR2, CYP2D6, DGAT1, DPP4, DRD1, EGFR, F2, F7, F9, FGF2, FGFR2, GBA2, HSD11B1, HSD11B2, HTR1A, HTR2B, HTR2C, ICAM1, IGF1R, IL2, INSR, ITGB3, LGALS3, LIPC, MAP2K1, MAPK14, MAPK8, MME, MMP1, MMP2, MTOR, NR4A2, P2RY12, PIK3CA, PIK3CG, PPARG, PSEN1, PSEN2, PTPN1, PTPN22, REN, SELE, SLC5A1, SLC5A2, SLC6A2, SRC, UGCG, XIAP

Column: DataSheet1.docx-1-Target_3
Caption: Click here for additional data file
Genes (57): ACE, ADAM17, ADRA2A, ADRB2, ADRB3, AGTR1, AKR1B1, AR, AXL, CASP3, CXCR2, CYP2D6, DHFR, DPP4, DRD1, DRD2, DRD3, EGFR, F2, F7, FGF2, HRAS, HSD11B2, HTR1A, HTR2B, HTR2C, ICAM1, IDE, IGF1R, IL2, ITGB3, LGALS3, LIPC, MAP2K1, MAPK14, MAPK8, MERTK, MME, MMP1, MMP2, MTOR, NR3C1, P2RY12, PIK3CA, PIK3CG, PPARG, PSEN1, PSEN2, PTPN1, PTPN22, REN, SERPINE1, SIRT2, SLC5A1, SLC5A2, SRC, XIAP

Column: DataSheet1.docx-2-Name
Caption: Click here for additional data file
Genes (64): ABCB1, ACE, ADAM17, ADRB2, AGTR1, AKR1B1, AKT1, AKT2, ALOX5, AR, AXL, CASP3, CXCR2, CYP2D6, DHFR, DPP4, EGFR, F2, F3, F7, F9, FGF2, FGFR2, FKBP5, GBA2, HRAS, HSD11B1, HTR2C, ICAM1, IGF1R, IGFBP3, IL2, INSR, ITGB3, JAK2, JUN, LGALS3, MAP2K1, MAPK14, MAPK8, MERTK, MME, MMP1, MMP2, MTOR, NR3C1, PIK3CA, PIK3CG, PIN1, PPARG, PPP2CA, PRKCD, PTGS2, PTPN1, PTPN22, REN, SELE, SERPINE1, SLC5A1, SLC5A2, SRC, TRPV4, UGCG, XIAP
